Paper: PMC7171132
Gene lists read by software from the paper's tables and supplementary files (Rummagene). Names were converted to human gene symbols, whatever the organism studied; row order is not kept.

Column: 41467_2020_15749_MOESM15_ESM.xlsx-Supplementary_Data_12-Supplementary_Data_12_Ribosomal_protein_abundance_measured_by_iBAQ_and_adjusted_by_targeted_quantitative_proteomics
Caption: sub-stoichiometric by up to an order of magnitude (Supplementary Fig. 17 and Supplementary Data **12**)  Supplementary Data 12
Genes (60): RPL13, RPL21, RPL32, RPS12, RPL6, RPS15, RPL14, RPL36, RPL10, RPS19, RPS23, RPL27, RPS4X, RPS20, RPL8, RPL12, RPL38, RPL15, RPL17, RPL9, RPL30, RPLP0, RPS10, RPL28, RPL34, RPS29, RPL11, RPL26, RPS6, FAU, RPS28, RPL7, RPS13, RPS25, RPS7, RPS26, RPS14, RPL19, RPS2, RPS24, RPL31, RPS27, RPL4, UBA52, RPS11, RPS5, RPL22, RPS3, RPL37, RPS16, RPS9, RPL5, RPL23, RPL24, RPL35, RPS18, RPL3, RPS8, RPS17, RPL18
